Paper: PMC6315843
Source: Rummagene, which extracts columns of genes from supplementary tables. Genes are given as human symbols even where the study used another organism, and not in the table's order.

Column: viruses-10-00708.nxml--Host_Factor
Caption: more than 50 host proteins have been reported to interact with the NS1 ED (**Table 1**)  Interactions of the IAV NS1 protein with cellular proteins that are involved in innate immune responsesTRIM25RipletRIG-IhPAF1CIKKβIRF3AP-1A20PKRRNase LPACTOASNLRP3CPSF30PABPIIeIF4GIp85βNXF1RAE1P15E1B-AP5
Genes (12): CPSF4, EIF2AK2, HNRNPUL1, IRF3, NLRP3, NXF1, RAE1, RIGI, RNF135, SMOC1, TNFAIP3, TRIM25
